Gene lists read by software from the paper's tables and supplementary files (Rummagene). Names were converted to human gene symbols, whatever the organism studied; row order is not kept.

Genes (122): PTPMT1 PML HDLBP METAP2 MX1 ZSCAN22 BMPR1B ZNF248 MRGPRX4 FNBP1L FTMT WDR83OS UBR2 ESD MAGEB6 VKORC1L1 IRAK1 INPPL1 TP53BP1 NFKBID TBC1D25 CDR2 PISD ZNF260 USP37 CCNB1 CACNA1I SSRP1 GAB2 ZP1 TBL1XR1 ECD KRTAP4-3 PLEKHA7 UBN2 MPND VPS41 DVL1 COL22A1 ENGASE TMPRSS11B PUM1 ANKRD30A MUC6 SULT1C3 ZNF616 ABCA12 USP10 BTBD7 OTOG DRC1 GPALPP1 CCDC112 SDC3 TATDN2 DFFB ZMYM4 ZSCAN10 EDA SLC8A2 ANAPC5 DSG1 TMEM266 DOP1B ZFP90 ELOVL5 AK9 ESR1 MTDH ZNF442 ITGBL1 PGM2L1 RAB5A GPR180 ZBED4 TRIM24 FYN POLR2A UAP1 SMAP1 ACVR1C SLC44A2 KNTC1 MALT1 SLC22A13 NPY5R FABP7 GPATCH11 KEAP1 CECR2 SETD5 CEP290 RABL6 CSMD1 CSMD2 XKRX TEF SP1 PPIG TMPO NEDD4 ASAP2 AMOT TENM4 ZNF703 RASAL3 AKAP6 MST1 TRIO TRAPPC11 KMT2C KIF1B ETV3 HNRNPLL LRP8 VPS13D UBR5 MAML3 PHC3 C4orf33 NKRF SRCAP
Column: NIHMS1523294-supplement-6.xlsx-RA006_P-GENE
Caption: in protein abundance (Figures S6D and S6E) and clear differences in CNAs (Figure 6A; **Table S7**)

Genes (2451): COIL ACSL3 ANXA11 DERA PRKCD AMDHD1 AOX1 ADD1 CPSF3 ACSM2B SETD3 STUB1 TLN1 NUCKS1 PIP4K2A SERPINB9 UBA5 ATP5F1B USP7 RPS27A ECI2 YWHAZ CSTF2 RPL5 SUCLA2 NAGLU RNPEP REXO2 CTSB VTN CLTC ALDH1L1 HNRNPR PEPD TRIM33 ERLEC1 CYB5R3 NSFL1C EVPL NAT10 PSMD12 APRT RAB6A BCS1L DDRGK1 ATP6V0A1 GNA13 AGO1 CD163 VWA5A VARS1 COL6A6 CYBB SHTN1 CBR1 PYCR1 TRIR CPNE1 SZRD1 SF3B1 SUOX ETHE1 S100A4 PGM2 NDEL1 SAFB2 FGA ACSS1 ACACA PDLIM3 WDR33 DCPS DNAJC19 ASS1 SUB1 OXSR1 CMAS SEC61A1 MAN2A1 CAPZA1 ACAT1 ERGIC1 SMARCE1 ITGA1 ANK2 COMT SLC39A7 CLINT1 ADH5 TPP2 MTCH1 PGM3 RANBP1 BAG2 YWHAB SF1 GTF2I DDX39B TBCB PDLIM7 C8A RPL7 DIAPH1 RAI14 RBM8A GPT SLK ANXA3 CGN MTHFD1 ILF3 ENO3 KPNA1 RPS29 IDUA TRIM25 ECHDC2 ATP6V1B2 RHOA ABHD14B BCAM PABPC1 ARHGAP1 GOLGA3 RO60 NUDT19 CDK5 ETFA CNP MDH1 HSP90AA1 GBE1 EXOC8 POGLUT1 CSDE1 TALDO1 CAPRIN1 HLA-DRB1 SHMT1 HNRNPL TIMCC ATP6V1H FGB TCERG1 PDXP ATP5MF-PTCD1 PRKAR2A RAB25 GSS PCBP2 ARC MTDH LUC7L3 EPX ILKAP GSPT1 ILF2 CEBPZ PSAP SEC16A UQCRC2 HBB RBM15 RBM12B PDS5A DEFA3 NCLN FBLN2 VAMP8 SNX27 RRP12 VTI1B NASP TNXB ATP5PD CRABP2 BAIAP2L1 SULT2A1 PDIA6 FDXR VAPB UBA52 HSD17B11 ARPC1B UBE2N HNRNPH3 RPRD1B VDAC3 YWHAG LAMA4 HSDL2 CALM1 EML4 BRK1 IARS2 NSUN2 SCFD1 PHYH IGFBP4 IFIT3 AMPD2 LETM1 MAN2B1 STOML2 SEC22B GMPPA PTK7 FTH1 TOMM40 APOC2 ITPR2 MROH1 ALOX5AP NCK1 SLC1A5 GMDS LY6D SUPT5H DBNL SPRED2 NOP56 LIMA1 ADPRS LMNB1 NES TNS1 ALDH9A1 RALY VAV2 OAT PPP2CB ENPEP TSNAX APOE SRSF7 NCF2 U2AF1L4 WASF2 SNRPA1 FN1 HK3 ITIH1 SLC25A1 TARDBP SLC25A3 LPCAT1 LPCAT3 ITCH C5 ABLIM1 ENDOD1 TIMP1 CSTF2T TKT FAF2 MTREX SF3B3 GAPVD1 NEXN ALG1 DNM1L RCC1 PPM1G AKR1B1 CLIC6 EIF4E CUL4B APMAP PTPN1 TUBGCP3 DDX42 ACTG1 DERL1 TOP2A RER1 ALOX5 SUPT16H UBXN1 PALLD HSD17B12 FABP5 SH3BGRL3 FTCD CSRP1 SNX2 ALDH4A1 APOC3 PACSIN2 SAP18 ZRANB2 AGPAT5 QDPR RNF213 AIP AARS1 MVP DLAT THBS2 PCK2 RABL6 EPRS1 GAA TMEM43 ACTA1 CACYBP PITRM1 UFL1 FLOT1 HMOX1 C1QC ACAD8 HNRNPA2B1 APOA4 ATP5F1D SCRN3 AK4 TPM1 STT3A HNRNPA1 SAMHD1 SEC23B NMT1 FMC1-LUC7L2 COX4I1 SCP2 RPS7 VPS4A RCN3 PDCD5 MCM5 GPX4 PLG PSMD4 PBLD SEC13 RFT1 UGT2B4 CAPN1 SFTPA1 ISCU TAP2 SCRIB FUBP3 SOD3 SMARCA5 ANAPC4 S100A8 PFKFB2 NNMT HNRNPDL ARMC6 NOP58 LYPLAL1 PTRH2 DNAJC13 THRAP3 RMDN1 HNRNPH1 CMPK2 EIF5B PPP6R2 LSM3 CLPTM1 FMR1 CTSD LRRC59 TMOD3 CYP4A11 EHD2 MAT2A PGRMC1 SNX3 MCU RTCA ANKZF1 LEMD2 PPP2R2A SLC16A3 ATP9A RPL7A NDUFB10 HDHD5 TMED3 NADK2 RACK1 APOA1 ATP1A1 BCL2L1 PLAUR HNRNPAB STIP1 SARS2 MAT1A SUCLG2 DNM2 COL18A1 SNTB1 HSD17B4 TGFB1I1 TEX10 CARS1 SLC3A2 SEC24A IFIT1 IFI16 BDH1 MYO6 GNS AP3D1 TIGAR LRPPRC DNAJC9 SRSF3 STAT5A PSMC4 ASNS PLIN3 AGFG2 EFEMP1 CA3 PLP2 PKP3 ICAM5 RBM17 DTX3L HACL2 ARL8A AFG3L2 APEH NHERF2 MTM1 CUL2 ATP6V1A TMT1B MBNL1 HDLBP DNPH1 NOMO1 ACTL6A RTN4 POLR2B ATL2 LACTB2 ABI1 SMC3 SEL1L FBP1 NAA15 PLOD1 ALDH1A1 NIP7 NAPSA NIBAN2 ME1 PDCD10 TFRC RPL22 IFT54 PCM1 HBD PAK4 SLC25A4 ENO1 NIPSNAP1 CYP3A7 LMNB2 VPS29 AGXT TAGLN2 STAT6 SQSTM1 RPL14 TFCP2 NDUFV1 PCOLCE GSTP1 GRPEL1 IRS1 NDUFS1 SSR1 PRDX4 S100A13 LARS1 EIF2S2 ASPH PPP4R1 GSDMD IRX4 ACBD3 DYNLL1 MFN2 ZMPSTE24 ACTR2 GPD2 DPM1 PSMB6 ETFB MTCH2 COPG1 IQGAP1 DPM3 ETFDH FMO3 GHDC ABCC3 CAPNS1 EIF4A1 RPS20 TMEM245 POLR1C PRKAR1A NAPRT PCCA PRKACA ABHD10 GIMAP4 MLEC PEX3 SCCPDH PRKCSH RAB5C CAMP CYP27A1 MAT2B GSTA1 LIMS1 ARCN1 SART1 ABCF1 ARHGEF1 MYH14 YTHDF2 ST6GAL1 LAMA5 HNMT COL6A3 PSMC3 CORO1A DARS1 XRCC6 PMPCB PTGES3 NME3 PRDX5 PI4K2A THOC6 CAPN2 PPP1R1B HIBADH APOBR NACA UBA6 MOGS ARL3 PSMA3 RAD23B HOOK3 ARPC3 EPHX1 ATL3 CTTN RRM2B RUSF1 HCK RPS18 C8B PDIA3 ACOT13 STT3B IFI35 TSTD1 HNRNPF CA2 AKT1 GLDC MYDGF BZW2 AEBP1 DYNC1LI2 FH LTBP2 SPTA1 RANBP2 RELCH NNT LRRN4 NUP153 TBCE PELP1 CCT4 FCHO2 STK24 CDC5L CCAR2 ATP5MG PARVA HYOU1 PES1 NOC2L EHD4 SERPINH1 FERMT2 RPIA UQCRH MMS19 FABP3 DYNLT1 PSME1 RPN2 DPYSL3 PFN1 NUDT5 CRLF3 TBL2 PCYT2 SRP54 MMAB PPID PGD HGD TUBG2 ATG9A PSMA5 ARFGEF1 ARGLU1 NT5C IMMT TCEA1 HSPA9 CROCC CRYZ SLAIN2 SOD1 DNAJC3 FLII STBD1 WWC3 BCLAF1 GANAB NRDE2 KTN1 AASS BAZ1A ALDH6A1 IDE UPB1 APOL2 NUP88 ACADM ACADSB FBP2 SIRT5 XRCC5 SNAP29 CZIB CNBP CSNK2A3 INTS13 GBP1 HSPA1B DSTN DPP3 WARS1 PFKL SERPING1 ALDH1B1 SLC37A4 C12orf57 CHMP1B PSMD14 TRRAP ERO1A PARK7 POLR2E SEC24D MCM7 UQCRQ NPEPPS CPS1 HTATIP2 GPD1 DCN EHHADH LAMTOR3 ATP6V0D1 CFI ELOC SAFB PI4K2B PLEKHO2 CDC27 RPLP0 PSMD5 RNASET2 ADH6 TRIAP1 TMX1 YARS1 SFN LHPP ARG1 BAG6 PAH LMO7 LTA4H NONO RANGAP1 CBS RPL10A EIF2B2 VAMP3 VCP BAG3 CERS2 RPTOR PPP6C MAP2 LUM LIMCH1 ACAT2 RPL17 SYNCRIP DYNC1LI1 LGALS4 TMEM106B SMS ITIH4 STX18 UBAP2L EFHD2 FAM120A SURF6 OPA1 PTPN12 DHTKD1 CCDC124 TACC2 TMEM205 NHERF1 THY1 LIG3 ZCCHC12 MYOF RTN1 SYPL1 RNF5 SLC25A13 EIF3E NARS1 IL37 TOMM34 ARF4 SNU13 GOSR2 OCIAD1 RNF185 ATXN10 RARS1 CPQ SERPINF2 PCYT1A DHX9 POLDIP3 CTNND1 CIAO1 FAP SYMPK ACP1 PGK1 EPB41L2 PPOX FBLIM1 NT5DC1 LMAN2 HSPA4L CD59 SETD7 SNRPB2 DYNC1I2 ACTR3 WDR1 TECR BKGD HCCS RPS5 FHL1 ORM1 TMT1A ABHD11 PSAT1 CSRP2 ACO1 ADAR MT-ATP6 GNG12 GC APOH ADSS2 DIABLO CKB AZU1 FAM177A1 FKBP1A CMBL SFXN1 CAVIN1 GNA14 SERBP1 HNRNPA0 CTSA DHRS7 OGDHL HK2 BSPRY NUP205 CPSF7 LAP3 PBDC1 RRAS2 LONP1 APCS DARS2 GATD3 PFDN5 TUBGCP2 SEC31A EIF4B NCSTN VASP BLMH USP5 H6PD DCTN2 TPSAB1 S100A14 RBM4B CYB561D2 TPI1 RPL27 BTF3 NME1 NME2 PSMC6 NDUFS2 SLC4A1 MRPL47 HADHB MBOAT7 TFPI2 ATP2B4 H2AC6 RPL28 TSSC4 SERPIND1 TGFBI NAE1 GDI1 RBMXL1 DHX15 HLA-DPA1 CDKN2C SF3B2 WDR5 MX1 TMCO6 SLFN5 NAP1L4 ANPEP ACAA1 MEPCE RAB21 SPTAN1 UPP1 TRIM21 FBN1 DDX47 SMARCA2 SERPINF1 GNMT SAMM50 PSMB5 SF3A2 SERINC1 ALG2 ZC3H14 RETSAT CFH RPL27A HMGCS2 TXNDC5 COL6A1 GALE PTPRC NUDT21 ARPC4 HACD3 CUTA MYO1G CDK5RAP3 GOLGA2 HSPD1 ARPC2 FBLN5 MCM2 MIX23 LRATD2 HNRNPLL FKBP4 SLC35B2 LDHA RPL23 PABPC4 BOP1 PPP1CB CCT5 B2M PSMD11 PTGR2 ERP29 COL1A2 SNRPD2 TRIM47 UBA2 ELOB ALDOC NPC2 ISOC1 PPHLN1 PSMA6 SIPA1 NDUFB11 PPCS FBLN1 PSMD13 SEC24C DLD ITGA2 PTPN6 HSPG2 HM13 SELENBP1 GBA1 GALK2 BID PSMB10 VPS13C ITGAV NDRG1 MTA2 KHK CHP1 EPCAM GSTM3 AFDN ARHGEF2 RABGGTA CRAT RPL8 CEP131 PKM PPP5C C4A LPP RPL11 NCBP2 CASP4 RTN3 AOC3 GSTZ1 NPC1 RPS23 SEC23IP REEP6 DNPEP SPRR1A MYO18A CRK ATAD3A MYLK CYP2A6 GLG1 MX2 FUBP1 FAHD2A MYO1F MCCC1 ITIH2 GRSF1 PLAA LSR APOBEC3F FTL SH3GLB1 GLUL SERPINB6 PDAP1 ATP5IF1 HINT2 HEXD PECAM1 EZR CASP1 RPS17 RPS21 ACOT9 HGS MYL6 MGST2 MESD SND1 FMOD C1QB PANK4 RAB7A LSM8 PSMA2 EML2 CTNNA1 NARS2 IGLL5 SLC67A1 BUB3 RIDA FAM3C JUP GMFG G3BP1 CAST DPYS CCT6A F2 TSG101 HEATR6 P4HB MAP4 RARRES2 YWHAH CAB39 KRT18 WDR77 CYP2S1 ELAVL1 IGF2R TRA2A CTSZ C9 CFAP20 PCK1 LSP1 CHD4 TPD52L2 PDCD6IP AKR7A2 RSU1 RBBP5 IDH3A RDH14 PPIB SCARB2 RAD21 PDCD4 HDAC1 TIMP3 COPZ1 MCM3 SKP1 DOCK6 RPL4 CYB5R1 EIF1AX YBX1 UPF1 EGFR MYL9 RPS13 DDX46 CTSG SLC2A1 CHMP4B SNRPG C2orf72 ATIC PRPSAP1 DDX6 TTC38 PCBD1 TRAM1 RUFY1 UNC45A SLC25A22 CAND1 RHOG VBP1 LGALS3 AK1 DOCK9 NUCB2 BLVRA PTPN11 SIGLEC1 ARFGAP3 SDF4 PSMC2 PPP2R1A EXOC4 MYO9B COL4A1 USO1 ENO2 SAR1B COL12A1 STMN2 PTPMT1 GNAS SLC35B1 SMARCC2 ANK1 PDHA1 IMPA1 SFXN3 SF3A3 STK3 HSPB6 SPAG9 TXNRD2 EXOC1 UGT1A3 PRKAG1 SFXN4 MMUT SLC25A5 PRAMEF12 UGP2 AKR1D1 KIFBP AP1B1 MAGT1 OSBP CHCHD3 GSTM5 ZC3HAV1L AGFG1 SQOR PARP1 SIL1 SRSF6 PDLIM2 HTRA2 RBM10 FBL ALPL RPL24 EIF3C LAMB1 XDH GRB2 NRP1 SUCLG1 RDH16 MAP2K2 NUP37 RPN1 NDUFS6 TOP1 MRE11 UGT2B15 HSPA4 NAP1L1 ADK SERPINA1 NDUFS3 COX5B GRHPR GLB1 BIN2 STING1 ATP5PB RAB31 LAMC1 PLEC PGAM1 NIT2 PARP14 MDH2 VDAC2 MYH9 UGT1A8 PSMB8 ADH4 SLTM ACIN1 PAICS CLPX ERP44 GNB1 EIF4H SCO1 PON1 BST2 FTO BZW1 EIF3J PEX14 JAGN1 RETN ELMO1 C1R CCT8 SLC25A20 AHSG RCHY1 SEC14L2 PRRC1 KPNB1 SLIRP FXR2 CCT7 API5 FAM241B COG4 STX4 NDUFB4 VCAN ELMO2 STARD10 SUMO2 PON3 HACD4 RPS19 HUWE1 DSG2 ACSL5 PICALM RPS12 EEA1 RAP1GDS1 UQCRC1 MAPK1 SRRM2 TGM2 TBC1D22A GOLIM4 NID1 HSPH1 RECQL RPL15 USP15 HNRNPUL1 TMEM167A LMCD1 ADH1B CNN2 LSM12 DAD1 XPO1 GLS CTSC EIF3L SNX6 RPL9 DLG1 COL4A2 COX7C ANKRD22 XYLT2 MYL12A GMPS PAK2 ME2 PHF6 PDIA4 ARPIN-AP3S2 SLC75A1 ATP5ME HBA1 GNB2 COX5A TOR1AIP1 SDHA NDUFA10 HMGN4 SERF2 PARD3 AHCYL2 SPATS2L TXNRD1 LDHB SNRPD1 ANKHD1 ALDOB AKR1C4 CD2AP PTPA ZZEF1 HIBCH EEF1D POR BLVRB GCDH DDX23 AHNAK ERBIN TAF15 GLO1 MSLN MED4 NDUFB7 GNB4 DDX31 PI4KA PSMA4 ZCCHC8 PRKDC CANX TUBB3 ATP5F1C LRRC47 DPT STMN1 LGALS9 CRP HEBP1 DYNLRB1 TCP1 TPT1 CLPTM1L HADH CDC37 FN3KRP TSN XRN2 MTAP REEP5 SRSF2 IDH1 SNAP23 CCT2 MCCC2 DNTTIP1 NEDD4L YLPM1 TUBB4B SUSD2 DPYSL2 SNRPD3 ANXA5 CHMP2A SEC63 PTK2 PRDX1 OGFR ACAD9 HAGH ARSB GAK ESYT2 SARDH CDH1 RAD50 RPS3A RHOC PGM1 CYP2E1 SPTBN1 GRIPAP1 PAFAH1B2 CPT2 DDX39A NUP214 NSF ITGA3 ACOT7 SRC CRYL1 AQP3 MYH10 OLA1 ATXN2L H4C1 FARSA IPO9 CDC42BPB RPS3 SHMT2 CLTB SOD2 CHAMP1 TJP1 ABHD12 C11orf96 RPS2 RPS6 CMPK1 YWHAE FGG ARHGAP44 PPIC SRPRA NDUFV2 PDE6D HNRNPD FAH MSH2 CCDC91 ACSS3 PFKM HNRNPU NQO2 SEC23A KIF5B ANP32A PARP4 MANBAL SLC25A24 MPO RAB2A AZGP1 CCAR1 RBM25 SLC12A9 INPPL1 TMEM109 DDX17 FKBP5 PRPS1 DAP NCF4 PRPF19 PRPF6 SACM1L VKORC1L1 DHCR7 OAS2 DYNC1H1 ASCC2 NUP133 LSS SAR1A LANCL1 SAA2-SAA4 GSTK1 SFPQ AGL MDK SSB GBF1 TKFC ISYNA1 ABHD14A-ACY1 CTNNB1 COPB1 SH3PXD2B TNC EIF3G ALDOA RAC2 PON2 TRA2B ERAP1 BROX AGMAT EPPK1 LASP1 SSRP1 EIF2S1 MPRIP GLOD4 GNAI2 TCOF1 CKAP4 H1-0 CLTA EIF5A PUF60 MNDA MRC2 HDGF YIPF5 LGALS3BP CCDC51 BRIX1 RPL34 HK1 DDX5 TAGLN PSMA1 ABCB10 ARF1 PIGT IAH1 CD47 DDAH2 PFDN1 GORASP2 ERLIN1 ARHGDIB S100A11 SBDS TYMP A1BG PRXL2A VWF YES1 RPS8 HSPA8 RAB10 PHB1 RPS6KA3 DCTN1 UGT2B7 ZNF362 EIF2S3B CRTAP HSD17B13 MAP7 H2BC14 CARS2 GGH NUFIP2 CTH SLPI CRIP1 PRG2 ZC3H4 PCNP RPS16 BPNT1 GDI2 UQCRFS1 PPP1CA DEPTOR VIM DBT CAD LCP1 RBM47 SEPHS1 PTPN23 TACSTD2 TRIM28 TPMT GPATCH2 RPS4X IMPDH2 DTYMK VPS35 C4BPA SNRNP200 PLOD3 DMGDH MTTP TINAGL1 KARS1 LYPLA1 RCN2 TNPO1 EIF3F AKR1A1 NAXE SMCHD1 APOM HSD17B6 BOLA2 RTCB SNCG RPL32 KHDRBS1 CUL1 MTX2 ACTR1A TOMM6 ANP32B AP2A2 MFAP2 RAB1A MYBBP1A MT-CO2 TUBA4A ZYX FSCN1 KYAT1 STAT1 RCC2 HSPB1 SRM ARSA PGLS RUVBL2 NAPA LGALS1 NIBAN1 ALDH3A2 PRDX3 ENG GMPPB MTOR FLNA VDAC1 CISD3 BPNT2 HSPE1 NAMPT GPATCH8 HLA-DQB1 VPS26A RPS28 BCL2L13 IPO5 TBCD PLBD2 MACROD1 MT-CO3 WFS1 CPSF1 IRF2BP2 VIL1 ESYT1 PSMD1 GALM RPS9 ALG11 CFB NEDD8 BAX EEF2 TRAP1 RPL18A NDUFA9 PNP ANP32E LRBA NUDC ALDH2 ISG15 SRSF1 FMO5 SRSF11 C6 KCTD12 RPL18 ASAH1 PRPSAP2 GATAD2B RAVER1 PCMT1 FASN TMEM41A RPL23A PPL NUP210 COPS4 PFAS SPTBN2 NTPCR PYGL ARHGEF7 CRYAB SUGT1 NSDHL SLC6A14 HSD17B8 ATAD1 HEATR3 SCPEP1 CYP1A2 SRP14 GPS1 ATP1B3 GIMAP1 GSR SRP9 DECR1 NIPSNAP2 GALK1 NBAS EMC1 JPT1 GPD1L ACOX1 HRG EIF2B3 CFL1 DDX3X TUBB TM9SF1 GART RBM39 HNRNPK APEX1 PRDX2 HMGB3 SRSF9 AK3 PDHX AP2M1 CDK11A RPL30 RPL38 RAN RBM14 SRRT SNRPN VPS41 PTMS ASPSCR1 EIF3A NUCB1 PSMC5 PPP3CC GMPR2 KATNAL2 CYRIB SYNJ2BP-COX16 COPB2 MYH11 DUSP3 NAGK PGRMC2 RALB PPIG TMEM11 LAMP2 ANXA4 MPC2 IVD NUCLEOLIN MARCKS TRMT10C CP ABCE1 SYNGR2 PYCARD ASPN CAVIN2 RPS10 ILK PDIA5 UBA3 HPGD MSN IFIT2 HAO1 CNTN3 CPNE3 PPM1F PSMD2 RPS27 DDX1 ERH RPL10 EPS15L1 ABCD3 RAB11B MCM4 CYP2C9 CAMK1 SF3B6 ANXA1 DNAJC11 RPSA H2AC21 AIMP2 LPA SFTPB SLCO1B1 NUP93 TIMM9 U2SURP MGST1 ACTN1 GPI MAOB ACADVL EIF3H HNRNPA3 APOB PFKP CSTF1 A1CF P4HA1 TMED10 EPDR1 KHSRP MAOA HPCA CAT PRRC2A EIF4G1 RBP4 HSD17B2 ATP5PO CAPS SCO2 GGT5 YARS2 EIF2B1 TMEM214 TARS1 SUMF2 TES STOM RCN1 ANXA2 CPT1A CCZ1 UBE4A ROCK2 TMLHE NCOA5 EIF3B VSIG4 BCKDHA PNPT1 CCDC22 CALD1 UGGT1 AK2 PSMB7 SERPINB1 COL5A1 UBR4 UTRN C8orf82 F13A1 ANXA7 P4HA2 SLC25A11 PTBP1 PCCB GLRX MTSS1 TUBA1B RDX PTGR1 XPOT RMDN3 ALYREF ACO2 WDR75 ENTPD5 CA1 ALAD LRP1 ACSL1 GSTM2 RAB18 ALDH18A1 SPINT2 LARP1 ECI1 TUFM VCL ARL1 TRMT61A HPX AKR1C2 FES PYGB AKR7A3 TIMM44 PPA1 PPA2 EXOC2 CD63 MFGE8 TF IDH2 APOD RPL31 DDT ITGB2 TPM4 GAPDH DNAJC10 ACOT1 ADH1A CALR DEK RPL6 PIPOX ABAT HEXB RPA3 CEACAM5 AHSA1 GCN1 AIMP1 CAPG CNDP2 MT-ND2 USP14 HNRNPC CD44 RPS14 ARMC10 H1-5 KANK2 LSM6 TBCA EARS2 PDCD6 SMC1A FKBP10 CD81 HSPA5 COPE TAF4 PCNA OAS3 SCRN1 ORM2 IRF2BPL ABRACL HP1BP3 RPL13 TUBB2A ATP6V1E1 RSL1D1 PREP S100A9 DES PEBP1 CORO1B SSR4 UFC1 ACADS AP3S1 PTGES2 GALNT2 RAB24 TSFM TM9SF2 PARP9 VAPA ARHGEF12 CORO1C GLA ATP11A RPLP1 XAB2 PSMG1 TMEM160 NUMA1 HSD11B1 SEC61B FKBP8 LYPLA2 TMED7-TICAM2 SURF4 GFPT1 TP53I11 ANXA6 CNN1 SON EIF5 RAB3GAP2 TRIP10 FKBP9 PRELP SCEL STAB1 G6PD FMNL1 RPA1 AHCY SCAMP3 ECE1 TRAFD1 SORBS1 RNH1 COASY DSP ACBD5 PC COX6B1 NF1 PUM1 PDZK1 PLS3 TTR STXBP3 COPS2 PNN UTP18 SLC25A10 COQ7 AP1G1 RBM6 ODR4 CLU COL6A2 CAP1 PLD3 CPOX ARPC5 OSBPL3 PDLIM1 HMGCL RUVBL1 PURA RAP1B NDUFA13 SP100 U2AF2 GET4 LRG1 NDUFA5 SVIL DPAGT1 EFEMP2 MCM6 SLC2A3 C1orf116 PTER FKBP2 GET3 HSD17B10 PFDN2 PIGR RETREG3 LAMTOR1 STXBP2 PEX11B EHBP1L1 SGPL1 FAHD1 HP RAB23 ESD MAP1S OGDH ALDH7A1 SLC39A14 ACSM2A BCAT2 ECM1 RBBP7 ECH1 VPS16 MFAP4 OGA COLGALT1 HLA-DRA STX12 PTCD3 UFM1 MCTS1 DNAJB9 UBA7 RAP2B SDSL COL14A1 PHGDH PSMD3 MECR GOLM1 IARS1 MAPK14 CPSF6 H3C15 HINT1 VWA1 MPST UNC13D PCYOX1 HARS1 MAPRE1 COA3 CASP6 PRKCA IDI1 TBC1D24 CHID1 CD46 PPIA GATM RDH13 GFUS CLIC1 PA2G4 ARL8B PRPF8 CD14 GSTT2B EIF2AK2 S100A12 EPS8 LAMB3 RHEB RAB14 LAGE3 GSTO1 SEC24B CCS UBA1 RBMX FUCA1 COTL1 MAGED2 BCAT1 SARNP HSP90B1 DDOST FUCA2 TRMT112 AGPS SDHB MRPS25 ATP6V1C1 ALDH5A1 ALDH16A1 CAPZB GRN SET KNG1 BHMT PGAM5 SERPINA3 GPNMB PSMD7 HIP1 MATR3 HLA-A LMAN1 FLOT2 C3 THUMPD1 AMBP SNRNP70 SORD PTBP3 DOK1 SDR16C5 CAMLG TPD52 PSMD10 PAFAH1B1 TCIRG1 DNAJB1 ADSL SRI GPX1 TXNDC17 IKBIP ATP5F1A GCHFR CKAP5 IK TSPO NID2 NPM1 PLEKHA5 TM9SF3 CYFIP1 YWHAQ RPL19 HPD OCIAD2 CYB5A UBE2L3 SNX1 ASL CNOT1 PSMB3 LTF RIC8A PCBP1 ECHS1 PXDN PAM16 EFTUD2 PPP1R12A ITGAM CTSH A2M FLNC PLXNB2 LSM2 NANS P3H1 USP9X EIF3D PITHD1 CNN3 CNOT12 EIF4A2 AVL9 IQGAP2 ICAM1 SLC27A5 PML PSME2 SH3GLB2 UMPS OTUB1 RBM28 HOPX ARHGAP18 BSG FABP1 ALCAM JCHAIN RTRAF USP39 SPTLC1 PAPSS2 PSMD9 DHCR24 HSPA6 SMU1 F11R ITGB6 PSMB9 RPL36A-HNRNPH2 WNK1 CCT3 RRP9 AP2B1 TMEM33 FECH LRPAP1 NAA16 TUBA1A PRRC2C UGDH RPL3 EEF1G CAPZA2 MRC1 VPS18 H3-7 FOXK2 KRAS HEXA RELA ADRM1 CWC15 REL ACSF2 EIF3I CSE1L MIF HMOX2 DKC1 ACLY RPLP2 STRN3 AP2S1 PTMA ERC1 CORO7 TST COQ9 ACAA2 CDC123 DCPH1 DDI2 H1-2 QPRT PHF5A CSTB PLVAP ARFGAP2 SF3A1 PEF1 MAN2C1 NPTN AP2A1 TBC1D10B PAWR SSR3 DUSP12 PALM2AKAP2 RPS26 PSMC1 CARHSP1 BCAP31 TIMM50 HLA-C TOM1 DPP7 MRPS35 FLNB DDX21 MAVS RAB27A SIAE LYZ PRDX6 THEM6 TJAP1 LRRK2 EMILIN1 KIF1C COL1A1 CYP2C8 MRPL44 INF2 ACTN4 PECR ITPR3 CLIC2 RPS25 CELF1 CLYBL WDR18 PSMD6 DDB1 DRG1 FARSB LAMB2 CFL2 AGRN NOP2 RPL12 ESRP2 MYO1C PGM5 CYBRD1 PPT1 CIRBP TFG RPAP1 DLST GOT1 SRP72 IFIT5 AGO2 GGCT CDC42 EIF4A3 BPHL ADH1C CCDC9 SCLY HNRNPM ABCF3 MAPT PXMP2 NDUFS8 ATP2A2 PDHB EPN3 CSNK1A1 DDX19A OSTF1 LXN SGTA GLRX5 CTBP1 XPO7 CYP2D6 THUMPD3 GTPBP4 STRAP HCLS1 CPVL IFI30 SPR COX7A2 PSMB1 IPO7 EDC4 MED12L GLUD1 PBXIP1 DAZAP1 SLC25A6 BAAT TIMM8A COXFA4 DNAJA2 TPR OGT GRB7 TAPBP NOLC1 ITGB1 ARMC1 GOT2 SAE1 UAP1 MACF1 RRBP1 LAMP1 AGT DCXR UBE2M TMED2 TXN HADHA STAT5B LAD1 M6PR QNG1 SPRYD4 CD55 PMVK PSMA7 PEA15 PMPCA PSPC1 HEATR1 PHB2 RPS11 PEX19 DPP4 NUDCD2 MGLL MIA3 SPTB PAFAH1B3 SLC27A2 HSP90AB1 CS EEF1B2 OTC PSMB2 NDUFC2 ESAM COPA LMNA AIFM1 SSBP1 DMBT1 C2CD5 CES1 CSK CCDC47 NUP54 PDXK PAXX GTF3C4 TNPO3 MYCBP AP3B1 ARL6IP5 CNPY2 BGN COPS6 NAA50 DNAJA1 PPP1R7 SAMD9L STX7 MACROH2A1 PDLIM5 ATP13A1 S100A16 TMPO S100A6
Column: NIHMS1523294-supplement-12.xlsx-RA000_Protein-gene
Caption: range from minimal to maximal heterogeneity (Blokzijl et al., 2016; Makohon-Moore et al., 2017) (**Table S3**)

Paper: PMC6461561 (part 2 of 5)
